Paper: PMC5589780 (part 1 of 2)
Gene lists read by software from the paper's tables and supplementary files (Rummagene). Names were converted to human gene symbols, whatever the organism studied; row order is not kept.

Column: 41467_2017_473_MOESM5_ESM.xls-Lukowski_Supplementary_Material-gene_1
Caption: each r G pair. A schematic outlining our approach is given in Supplementary Fig. **4**  Supplementary Data 4
Genes (189): DMAC2L, HLA-DRB4, POLR1E, KCNJ15, SLF1, CCDC32, ACP2, VRK3, GM2A, AOAH, GSDMB, SCGB1C1, ATP6V0A2, FHL3, FAM43A, PARPBP, PDCD4, DUSP19, GPX1, LYZ, H4C5, CCT8, MANF, HEMK2, NDUFA12, OCIAD2, BRK1, MGLL, FDFT1, MTFP1, HFE, MSRA, RPS12, SRI, ABCB9, FANCD2, DMTN, CELSR3, PGM5, CCR6, CHCHD2, ASNSD1, LST1, CXCL5, PTCRA, CANX, KNSTRN, COX14, PRORP, NAAA, SLC22A4, ASAH1, MAP3K7CL, MIX23, SLC24A3, TSPAN31, CPNE1, EIF5A2, RABEP1, STOM, PILRA, HMGN1, XBP1, CERS5, RPS26, IKZF3, AQP10, CATSPER2, EID2B, TPST1, PTGS1, ABCC3, BLMH, PNKD, NR1H3, RPL36AL, ORMDL1, GATAD2A, YBX3, LRR1, RBM39, BOK, FAXDC2, ENO1, H2BC5, CARD8, CREB1, CDA, BTN3A2, CORO1B, NICN1, CAPN12, G3BP2, RAMP3, H4C8, F2RL1, INF2, ATP6V1E2, MCM6, COMMD4, BORCS7, GNPDA1, CAPRIN2, ZFAND2A, HLA-C, UBE2G2, TRIM13, IVD, BAG6, C2orf15, MANBA, MATK, TRIM58, SLC4A7, KIAA0513, SLF2, MRE11, AMFR, ADAM15, MRPL43, MTSS1, ITGB1, RBPMS2, MRPL21, SMG7, ADGRE2, GHRL, RPL15, BANF1, C19orf33, EEF1G, CES3, EEF1AKMT3, H1-2, TPM4, FAM117B, ANAPC13, BRWD1, CD36, ABCC5, EXOSC6, ODF2L, HLA-B, FAM167A, DUS2, SPNS1, ITGAX, HLA-DRB1, AFMID, YBEY, FCAR, BLK, CLEC1B, SGF29, FAAH, CLIP2, HLA-G, HLA-DQB1, CLEC4C, PYHIN1, ECHDC2, SIRPG, ADGRE3, HLA-DRB5, ERCC8, ISG15, H2BC12, HLA-DRA, ASCC2, NCOA4, CISD1, VNN2, ERCC1, GOLGB1, RAD51C, SVBP, MED19, SMIM14, DNTTIP1, COG5, CLDN23, ABHD12, COA7, KRT72, MAN2C1, MYBPC3, FCRL3, ACTN1, TUBB

Column: 41467_2017_473_MOESM5_ESM.xls-Lukowski_Supplementary_Material-gene_2
Caption: each r G pair. A schematic outlining our approach is given in Supplementary Fig. **4**  Supplementary Data 4
Genes (191): PPP2R3C, NAAA, RAB3GAP1, POLR1E, PGM5, IPO8, LYZ, RERE, RPS17, SPNS1, TPM4, LIPT1, TSPAN31, ODF2L, FANCD2, ZNF138, PF4V1, SGCB, ORMDL3, CHCHD2, NT5C2, DDOST, ZNF333, TUFM, YIF1B, TRIM13, PILRA, NOP58, NEIL2, DDX55, PDCD4, FCAR, MRE11, GFOD2, CCT8, RPL15, HLA-DRB5, CLDN23, MAU2, UBE2D3, CEP63, SCP2, ATP23, KLRC1, CTSW, ADAM15, HFE, YBEY, TUBB, ECHDC2, ZNF322, HLA-DRB4, RPL36AL, DMTN, NCOA4, VNN2, MTMR3, HLA-DQB1, ERMAP, LIMA1, ITGB1, INF2, CCDC32, TRIM37, NSUN4, H4C5, VRK3, F2RL1, SIRPG, CAPN12, UBE2G2, DUSP19, C19orf33, ZDHHC7, TMEM218, ABCC5, ACTN1, PTCRA, PYHIN1, CLEC4C, KLRB1, SLC4A7, RPL22L1, SSH2, VASP, HLA-DRA, RBM39, SPI1, PTGS1, TAF6, CLEC1B, PLTP, XBP1, SCGB1C1, COG5, HLA-G, KLRC3, YY1AP1, MTSS1, LTN1, MYBPC3, INPP5B, RPS26, VEZT, DMAC2L, MAN2C1, IVD, H2BC5, SLC11A1, SLC22A5, CANX, OGFOD1, MGLL, HCLS1, CLIP2, HLA-DRB1, LST1, PYGB, TRIM4, TIMM10, LCMT2, MRPL21, SLC24A3, SUPT4H1, EMP3, KRTAP1-3, CRIPT, PCM1, NICN1, VKORC1L1, RNF14, NR1H3, RBPMS2, ITGAX, HLA-C, BBS2, INTS5, ARL6IP4, LSG1, STOM, AQP10, SCAND1, GET1, KRT73, FDFT1, MCTP1, SMG7, ZSCAN9, CREB1, SF3A1, RNASET2, YEATS4, MSRA, WDR6, ISG15, STX4, EID2B, MRPL43, CSTA, NDUFAF2, FCRL3, FAXDC2, HMGN1, MAGEC2, VHL, CXCL5, SNUPN, N4BP2, USP6, RPS29, SLC22A4, CD36, VARS2, NSL1, CDKL1, SELL, PMS1, RPS6KB2, HMGN4, IKZF3, WASHC3, H2BC12, SRI, CISD1, MAPK3, CERS5, FAM167A, TRIM58, PIGF, H4C8, MAPKAPK3

Column: 41467_2017_473_MOESM4_ESM.xls-Lukowski_Supplementary_Material-gene_1
Caption: shared effects of eSNPs for 1 198 525 r G transcript pairs. We identified 9**3**  Supplementary Data 3
Genes (230): CANX, RBM39, PTCRA, TRIM13, HLA-C, GHRL, GATAD2A, DMAC2L, MANBA, HLA-B, MTFP1, BTLA, BANK1, TSPAN31, DNTTIP1, MC1R, CORO1B, CD79A, SLC4A7, ADAM15, RPS12, PILRA, H2BC12, DUS2, ISG15, HFE, NDUFA12, FCRL3, CLDN23, CREB1, CPNE1, BRWD1, KIR2DL3, EIF6, PARPBP, HLA-DRB5, NAAA, STOM, ASCC2, SLF2, ADGRE3, CHCHD2, FAM167A, NSL1, ADGRE2, C2orf15, RBPMS2, WDR6, CLEC1B, DAZAP2, FCAR, RAD51C, EEF1G, MGLL, H4C5, MANF, CATSPER2, CCDC32, GOLGB1, OCIAD2, ATP6V0A2, GNPDA1, ORMDL1, BLMH, YBEY, CAPRIN2, TFG, ACTN1, LST1, COX14, INF2, AOAH, MYBPC3, CES3, COMMD4, EIF5A2, BTN3A2, GSDMB, H4C8, CDA, CARD8, ASNSD1, RPS26, SLF1, TUBB, TPM4, CD48, UBE2G2, CILP, MAP3K7CL, FAXDC2, SVBP, CD300A, PRORP, YBX3, CIITA, NCOA4, EEF1AKMT3, HLA-DRA, CISD1, CLEC4C, BBS2, DNASE1L3, PDE4B, HLA-DRB1, PYHIN1, KNSTRN, MTSS1, MRPL21, CCT8, VRK3, SPNS1, FAM43A, ITM2C, KIAA0513, TRIM27, BORCS7, TPST1, IP6K2, ACP2, HEMK2, ERCC1, AMFR, SLC24A3, DARS1, BST1, DBNDD1, FAM117B, ASAH1, POLR1E, SGF29, ATP6V1E2, BOK, C19orf33, SLC22A4, NICN1, MIX23, BLK, SMIM14, CD83, GM2A, ARK2C, KRT72, FCRLA, F2RL1, BRK1, DRD3, MRPL43, HLA-DQB1, ENO1, SCGB1C1, CAPN12, CRAT, H1-2, MRE11, XBP1, VNN2, IL1A, FANCD2, CELSR3, RPL36AL, PTGS1, ABCC3, SMG7, COG5, PGM5, CXCL8, SLC49A4, MPO, NR1H3, DUSP19, PRPSAP2, ABCB9, BAG6, RAMAC, CLIP2, HLA-DRB4, LRR1, CD36, MATK, CCL3L3, CD79B, CERS5, MCM6, ABCC5, CCR6, RAMP3, COA7, GPX1, SRI, LYZ, ITGB1, KIR2DL4, EID2B, FDFT1, AQP10, MED19, MAN2C1, HLA-G, ODF2L, SPG7, RPL15, EXOSC6, ECHDC2, CTSW, HMGN1, PDCD4, ABHD12, SIRPG, KCNJ15, NT5C3A, CXCL5, ANAPC13, G3BP2, AFMID, IKZF3, ERCC8, DMTN, WLS, RABEP1, ITGAX, FHL3, H2BC5, FAAH, IVD, ZFAND2A, MSRA, TRIM58, PNKD, BANF1

Column: 41467_2017_473_MOESM4_ESM.xls-Lukowski_Supplementary_Material-gene_2
Caption: shared effects of eSNPs for 1 198 525 r G transcript pairs. We identified 9**3**  Supplementary Data 3
Genes (232): PDE4B, TRIM37, TUFM, MYBPC3, CISD1, ZNF276, SUPT4H1, OGFOD1, SELL, CERS5, H2BC12, HLA-DRB5, LIPT1, N4BP2, ITM2C, MGLL, CDKL1, NT5C3A, H2BC5, ECHDC2, FCRL3, FANCD2, KLRC3, COG5, SH3GLB2, PLA2G4C, RPL15, FDFT1, MAU2, YEATS4, VRK3, LTN1, VASP, HLA-DRB4, SLC22A5, HFE, C19orf33, EMP3, TPM4, ADAM15, TRAM1, RPS6KB2, USP6, HLA-DRA, CTSW, SPNS1, HLA-C, MAPK3, WDR18, CAPN12, SPG7, NOP58, HLA-DQB1, NSL1, CHCHD2, MSRA, DMTN, VKORC1L1, FAXDC2, YBEY, SRI, H4C5, DEXI, ST13, FCRLA, RERE, HMGN1, INTS5, SCAND1, TIMM10, HMGN4, PYGB, UBE2G2, VHL, ITGB1, CIMAP1B, MC1R, HCLS1, ZSCAN9, YIF1B, PTPN12, ZNF322, RPS17, CD36, PIGF, SNUPN, CSTA, YY1AP1, UBE2D3, CREB1, PPP2R3C, CLEC4C, RNASET2, FCAR, IKZF3, RNF14, CXCL8, NR1H3, NT5C2, ZNF589, RAB3GAP1, SLC24A3, SSH2, VNN2, CRIPT, TRIM4, ERMAP, DDOST, OSBPL10, LYZ, ADGRE3, PTGS1, CCDC32, MAGEC2, FAM167A, TAF6, PF4V1, DRD3, NAAA, GFOD2, WDR6, INPP5B, BBS2, ODF2L, CLEC1B, TRIM13, KLRB1, CD83, KRTAP1-3, NEIL2, TMEM218, VARS2, ACTN1, NICN1, ATP23, CLDN23, VEZT, LST1, XYLT1, CD300C, RPS29, RAD51C, MTSS1, KLRC1, PDCD4, FLNB, PGM5, RPS26, SIRPG, HLA-G, SF3A1, SLC4A7, HLA-DRB1, PILRA, ITGAX, MTMR3, CXCL5, MRE11, MAP3K11, TRIM58, NFKBIZ, SHMT1, NCOA4, SMG7, TSPAN31, STX4, ZDHHC7, H4C8, WASHC3, ZNF333, PNKD, FAM174A, RBPMS2, GET1, STOM, MT1F, DMAC2L, CLIP2, MAPKAPK3, ABCC5, ARL6IP4, BCL11A, LSG1, DUSP19, NDUFAF2, RBM39, TATDN3, E2F5, AQP10, PCGF6, CEP63, LCMT2, IL1A, NSUN4, RPL36AL, TUBB, PYHIN1, SCGB1C1, MRPL43, WLS, SGCB, MRPL21, EID2B, FBXL5, SLC11A1, KIR3DL3, MAN2C1, ISG15, F2RL1, ZNF138, SPI1, POLR1E, KRT73, SLC22A4, ORMDL3, MCTP1, PMS1, DDX55, CANX, PTCRA, IVD, SCP2, RPL22L1, CELA1, INF2, LIMA1, XBP1, ZNF154, PLTP, PCM1, IPO8, CCT8

Column: 41467_2017_473_MOESM2_ESM.xls-Lukowski_Supplementary_Material-gene_1
Caption: converged results for 2 755 498 probe pairs, representing 90.5% of the 3 045 5**1**  Supplementary Data 1
Genes (204): CCNI, CREB1, ASNSD1, DEFA1, HDDC2, FCRLA, GOLM2, FCAR, CERS5, ATP5IF1, FCRL3, TRPC4AP, HFE, CTSH, KIR2DL4, SLC22A4, RPL12, KCNK6, CA2, CD24, NUDT2, KRTAP19-6, PTGDS, ABHD12, FAM174A, LRRC8C, RPL21, GCAT, LAIR2, CECR2, NAAA, MAP2K3, SVBP, MGST3, PYGB, FKBPL, CYP27A1, HLA-DRB1, PLEKHF1, EVI2A, NT5C3A, PDE4B, DEFA1B, HMBOX1, AKR1C3, IRF5, KIR2DL3, IL18RAP, CTNNA1, BTN3A2, MGAT5B, PGM5, KRT72, ACTN1, NOP58, CHCHD2, AFMID, HLA-DOA, DARS1, DEFA3, DSTYK, CYBRD1, EBF1, IFIT1B, PYHIN1, ANKRD55, HLA-DQB1, ASCC2, RPS26, H2BC12, DGKA, DENND2D, DCTN5, EIF4E3, H2AC11, CCL3L1, PRF1, ERAP2, OBP2A, CAPN12, SRI, FAM117B, MS4A1, GATAD2A, F2RL1, PI3, DUSP19, BAZ1A, POMZP3, TIMM10, ST13, DSC2, SIDT2, CHURC1, ITM2C, CTSS, CEACAM8, ID3, ALDH1A1, RPL36AL, CD22, BANK1, MAP1LC3A, CCL4L2, H4C5, XBP1, CSN1S1, KCTD10, NUP43, EID2B, HEXB, ERV3-1, CLEC1B, H3C10, FANCG, KLRF1, HCST, LYZ, CD79B, PALM2AKAP2, NANP, LPCAT2, GPR68, COX6C, WLS, PTPN4, CISD1, STAU1, CTSW, BTLA, HOXB2, AMD1, HOXC5, EEF1AKMT3, MATK, AP2A1, CORO2B, RNASET2, BANF1, ANAPC13, BBS2, E2F5, MICU3, HBG1, FDFT1, ATG7, MPO, GRINA, UBB, POU2AF1, H2BC5, PTGER2, LTN1, CHST13, N4BP2L2, DNAJC10, PAM, CD79A, MYL4, DAG1, CLEC4C, VNN2, LIPT1, ASB6, FBXO7, CCL3L3, GAPDH, DRC7, SMG7, SULT1A4, ACKR1, CLDND1, HLA-G, MTSS1, DNAJB6, TSC22D1, KDM4C, H1-0, ALG11, SLF1, CLEC12A, CPNE1, AMFR, YBX3, TRAK1, SPNS1, IPO8, CST3, CENPK, DGKI, PASK, BLK, CRIP1, PTGDR, GPATCH4, UBXN6, CD247, KIAA1191, DHX40, HLA-DRB5, FEZ2, GLRX5, CHPT1, CD248

Column: 41467_2017_473_MOESM2_ESM.xls-Lukowski_Supplementary_Material-gene_2
Caption: converged results for 2 755 498 probe pairs, representing 90.5% of the 3 045 5**1**  Supplementary Data 1
Genes (271): KCTD10, CA2, RABEP1, STAU1, PHACTR4, RPS26, SH2B2, ZFAND2A, MLLT11, METTL9, TIMM10, RBPMS2, PGM5, HLA-DRB1, SNX27, BAZ1A, ODF2L, HLA-DRB5, TREML4, OSBPL10, SPIB, HSD17B12, CLEC4C, ZBBX, CLEC12A, RPL22L1, KIR3DL3, STAT4, PDE4B, F2RL1, LSM8, FAT4, H1-0, GRK6, DNAJC27, YWHAZ, OLR1, PTGDS, SFXN1, SHTN1, YEATS4, RPL26, PPM1A, MTSS1, H3C10, BBS2, GORAB, ERV3-1, ZNF423, PRF1, ZNF443, FDFT1, MPZL2, RAD51C, VNN1, HFE, GHITM, SCGB1C1, NT5C3A, ATP5MK, LEF1, UBB, USP16, PASK, GOLGB1, DCTN5, ITGB1, DSTYK, ALG11, LAIR2, MFHAS1, FCRLA, GRXCR2, TRIM13, SLC30A8, SUPT4H1, MATK, XBP1, WLS, PLEKHF1, YY1AP1, LRRC8C, GSPT1, KIAA1191, HLA-G, PLA2G4A, ZBTB26, ZNF711, MSANTD4, SLMAP, PSMC6, CLDN23, SPNS1, MMP23B, POLR1E, DGCR8, N4BP2L2, CEP63, IPO8, PPP1R1B, FCRL3, HLA-DRB4, PYGB, TFG, GET1, TSPAN31, NME1-NME2, PNKD, DENND2D, PSMB7, HP, TUFM, CYBRD1, CERS5, FEZ2, CD79A, SPON2, ZNF266, RBBP9, DNAJB6, TMEM107, IL18RAP, SWAP70, CTNNA1, SYTL2, SLC11A1, SMC6, GRINA, SIDT2, SYNE2, DMTN, KLRF1, MAK, OBP2A, GSTT1, CHPT1, SPI1, LSG1, VWCE, NEIL2, MS4A3, NSMAF, ZP3, NUP43, CD79B, POSTN, RPS23, EEF1AKMT3, PCYOX1, TXNDC5, RPL21, PTPN4, MANBA, SULT1A4, ZNHIT6, NDUFAF3, MAP1LC3A, LYL1, NANP, SLC46A2, VRK3, DEFA1B, ZNF391, LPAR1, N4BP1, KLHL14, SCRG1, NAAA, ST7, SH2D1B, GPATCH4, HOXB2, ITM2C, PGAP6, KLRB1, MSRA, KIR2DL4, VNN2, KRT73, RARRES1, LIPT1, ZNF276, H2BC5, ZSWIM6, NUDT2, MED19, WAC, CLEC1B, OAS1, SLC6A8, SKAP2, TCEA2, LAMP2, SRI, LYZ, PAFAH1B1, DCAF12, TSPAN13, MPO, PPFIBP1, HBG2, KLHL28, CCL3L3, XRN2, VAV3, RPL12, PRCP, GAPDH, MYL4, E2F5, FLNB, SUSD3, SCRIB, SMG7, DEFA3, TMEM97, KCNV1, ATP23, TAGLN, TSC22D1, EIF6, H2BC12, CORO2A, PYHIN1, SMARCD3, PPM1F, SOX11, ZFP90, S100A10, H4C8, SLC22A4, MAP3K6, ORMDL1, SGPP1, CCL4L2, NEK7, TMPO, FAM117B, ALDH1A1, SLPI, MCM6, USP36, CHAD, RASGRP2, VHL, OCIAD2, WDR48, POU2AF1, SLC38A5, CPNE1, CREB1, IER3, SCAND1, LPCAT2, RPL36AL, SCGB3A1, KRT1, BANF1, IRF5, MS4A1, CISD1, DUSP19, ARK2C, DEXI, DEFA1, RNASET2, CD247, LTN1, EID2B, PACSIN2, MUTYH

Column: 41467_2017_473_MOESM3_ESM.xls-Lukowski_Supplementary_Material-gene_1
Caption: We obtained converged results for **2**  Supplementary Data 2
Genes (1476): MICU3, CCT6B, OR1G1, PACSIN2, OBP2A, FAM163A, HIGD1A, E2F5, SLC6A9, CD151, FGF16, MTFMT, FKBPL, FAR2, ATG7, OR4C15, ATP5PD, MUC4, SERPINB6, CIAPIN1, RNASET2, PLTP, HBEGF, KIAA0513, IFIT1B, RCN2, OCIAD2, PRCP, TRIM4, OR2W1, SWAP70, RASSF2, MECOM, CA13, VNN2, CAPN12, MDK, NHP2, PLAU, MGST2, CD300C, LSG1, RAD51, DPY19L1, NUDT2, LMO3, FAM174A, MOB3C, ACSL5, EPHA4, TMEFF2, MAGEC2, OR5M8, STX10, MT1F, ELF1, CORO1B, UBXN6, ACP2, SSH2, IKBIP, ALOX15B, CA2, SLF1, PTMS, CHST13, IAPP, ABCC5, ADAM15, NUB1, ATP5MK, INMT, PPFIBP1, HBG2, MTPN, HSH2D, SELL, KLK12, ZNF239, ADM, KRIT1, KALRN, BRWD1, CDA, G6PC3, MIX23, ARMC8, DCAF12, TMED5, BRWD3, HADH, CLDN4, CHRFAM7A, CUX1, JAG2, ITPRIP, SPAM1, PTPRF, MAS1, CBR3, LOXL3, PTGS2, GJC3, AKAP12, PCYOX1, NSL1, RRP12, YIF1B, DEK, PTGDR, BRINP2, BOLA2, DSC3, OR2T10, GPR68, UBTF, TTLL5, MAP3K11, PTCRA, POTEH, NME1-NME2, SMARCD3, CYP11A1, GTPBP8, PPIL3, PPP1R1B, PPM1F, RPL29, INPP5E, LIMK1, PCDHGC4, LST1, VNN1, PRKAG2, RNF10, PABPC1L2B, RPL22L1, PSMC6, TMEM116, HP, TAC3, PDCD4, BANK1, GPR160, RASD1, VWA8, N4BP1, FBXO7, PDE9A, GABRB2, UST, GJA10, MORC2, DNAJC10, DEFA3, HOXC5, ATPSCKMT, MAOA, RPL12, CIITA, AVP, ATP13A2, AOAH, TOMM7, IER3, NSD3, GATA4, ANKDD1A, TPO, NAA60, CD68, RHOJ, SLC38A5, DMTN, YBX3, SMC6, CNOT1, PTGER2, EGLN3, LHFPL6, TLR4, CIB1, SAA2, SFRP5, MEFV, ARMC1, MRPL46, RAC3, CDK19, CSDE1, KCNK6, PPP1CB, KRTAP2-1, ASNSD1, ITPR3, GLYAT, PITRM1, FNDC3A, SLC45A2, IFNW1, MERTK, CCDC102B, VAV3, ODAD4, RNASE4, CD69, HLA-DRA, ATP2B2, AK3, SH2B2, EMP3, F7, FRMPD2, KCNQ1, REV3L, PGA3, PRORP, DNAJB12, DGUOK, AKAP10, ADGRE2, PTPN22, COX6C, SLC22A5, MAP3K6, ERCC1, PGAP6, CLEC4C, LYZ, USP6, FAM43A, ADAMTSL1, IKZF3, GTF2A2, PDIK1L, RFFL, BMPR1A, FNTB, KDM3B, NETO1, MAGED1, TMED7, PRDX3, EIF4EBP3, ATF4, ARID1A, BCL11A, CNTF, NKX3-1, FANCL, H1-0, ISG20, ENO1, MNAT1, PHACTR4, CYP4F12, ADK, HSD17B11, CPT2, MCOLN1, LSM8, GAPT, MRPS10, RAB3IL1, DEFA1B, CDC16, LCMT2, SERPINE2, SRGAP2, MYBPC1, HLA-DRB1, KIF1B, PTBP3, GRXCR2, ATP5IF1, ASB14, FAAH, TLCD3A, FDFT1, DAZ4, PRF1, MTHFR, RBM3, MRE11, ATL2, SDC1, HDDC2, CLTC, RFC1, CPVL, HOXB2, INPP5B, MCTP1, HCST, NSA2, CPNE1, CMTR2, MAU2, RBFOX1, ANKRD46, ITM2C, DECR1, ATP2A1, SMNDC1, PASK, ODF2L, LAX1, RAB34, GAGE12I, BOK, EID2B, GOLM2, OR4N4, EIF6, STRADB, FAM171B, PRKCQ, CATSPER3, KLHL28, DROSHA, MSRA, FTSJ1, CCM2, MYO5B, QRICH2, PAPOLA, GART, KCP, PTPN12, N4BP2L2, TMOD2, UBB, HLA-DOA, GAGE8, FCAR, FATE1, SLC49A4, RNASE7, FGF17, HHAT, BBS9, DRD3, OFD1, PNPT1, APOB, PAX8, HLA-DRB4, FCER1G, CAPRIN2, PROM2, UCP2, CAMKK1, PYHIN1, B3GNT2, CCR6, EBF1, COMMD5, HRK, CYP4V2, RUNDC3A, GSTT1, CLNK, FCRLA, HAL, MS4A1, RARRES1, CD200, ARHGEF7, ERCC4, MANEA, NFYA, SEC24B, PALM2AKAP2, SLMAP, OR1L4, CAPZB, POU2AF1, LGALS2, ACKR1, VARS2, KLHDC8B, STAT3, G3BP2, AKR1C8, DDX31, CCNA1, ACYP2, CLDND1, PPFIBP2, DUSP19, RUVBL1, DNAAF11, HLA-B, PCDHGB7, RPL35, FOXK1, GHITM, CABP4, CARS1, PDE1B, NUFIP1, SUOX, DARS1, KYNU, MFHAS1, CD8B, WDR48, GPC4, NRG1, KIF18B, GAMT, ARFGEF3, EEF1B2, DIRAS3, B4GALNT2, ABHD12B, CILP, TMEM140, CALHM4, PARP3, FXYD1, ACBD5, CTSS, H4C8, KLHL14, ASB6, CYBRD1, RYBP, KLHL13, MC4R, CMAS, DAPK1, DAG1, BMAL1, SCGB3A1, LARP1, PRELID3A, GALM, LTB4R, CHST8, PPEF1, ISG15, NICN1, KRT73, VSTM1, HORMAD2, ABCC10, CCL3L1, LUC7L3, CCDC116, ATP8B4, KRTAP9-8, CD79A, HK3, FCGR2B, PLA2G4C, CORO2B, B3GALNT1, ABCG4, TNFSF18, RPF2, PPP2R3C, SLC9C1, CD83, LRCH2, PRDM14, DDIT4, NETO2, MGAT5B, COL18A1, PTGER1, CBS, CD248, PEX16, GFPT1, SLCO4C1, IGFL3, DNTTIP1, NAAA, SOS2, SELENOK, SGPP1, DYRK3, KIT, EXOSC7, AADACL4, SLC46A2, H1-2, REP15, YY1AP1, TAF6, CYP27A1, EPHA5, SLC2A4RG, CCDC24, METTL13, CLYBL, P2RY10, CAB39, TTC13, PLD6, ASRGL1, ATF3, EXOSC6, KIR2DL3, COLEC12, SRI, CFAP58, PI3, GFOD2, TREML4, LSP1, SLC2A11, RPS29, LPAR1, KCTD10, CTSW, IMPA1, ABTB3, ATP5F1A, GALNT4, ARK2C, FHL3, GTF2A1L, CREB3L2, GGTLC1, BTLA, GNPDA1, CNBP, SLC39A8, ACP4, MIA2, CD3D, SLC22A4, DHX32, SACM1L, NT5C2, OR5M3, PNMA3, GCM1, KLHL9, MBNL3, TMEM191B, FAM117B, CIB2, STAT4, CXCL5, ABCC3, GPX5, PLEKHG5, CST3, SH2D2A, EDN1, TRPC4AP, LALBA, PRMT6, MC1R, CCR3, NANP, NSFL1C, KLRC1, RBM42, BTNL3, ERV3-1, CRIPT, ORMDL1, HEXB, CHAD, GLRX5, RASSF6, HES4, SHTN1, DPP7, NAA50, ECM2, OGFOD1, SGSM3, GIP, PSPC1, MTFP1, BSG, ADRB2, C1QTNF1, HSPE1, BLK, MYL12A, DGKI, TCF12, ALDH1A1, COL5A2, ERMN, AGR2, MRPL21, NDUFC1, TMUB2, DEXI, ACP5, TBCD, PPA1, GOLGA1, EPC1, RBM39, RHOBTB3, MIF4GD, BST1, FTL, IVD, PLCB1, CASP6, DAZAP2, MAGEH1, DAAM2, RAMP3, CD24, MTHFD1L, ANTXR1, TUBB, MRPL27, FKBP11, MYOM2, SLC6A8, NHS, FEZ1, SPRED1, ATP8A2, OSBPL2, CXCL16, KRTAP10-10, H1-10, PLA2G4E, RAB3IP, MAPKAPK3, MED19, ANGPT1, MED6, CCDC50, SYTL2, EIF4E, PRUNE2, ALKBH1, FIBCD1, CCDC146, SPAG1, CHRM2, NPY, PHC1, MAP2K3, SIRT5, FRYL, PCDHB10, ARG1, MPPED2, LCP2, TSC22D1, GPATCH4, BMF, ALPK2, TUFM, GLIPR1L2, PCDHGA4, CD27, ABCB9, LRFN2, COQ8A, RERE, CEP63, ARID4A, YIPF4, TENT2, MXRA7, SIPA1L2, TMPO, OAS1, NSG1, SH3YL1, LRRK2, IPO8, ASIC4, MLLT11, DUOX1, KRTAP19-6, HOXD13, TMEM176A, AKAP11, ITM2B, INTS5, DPP3, SLC6A20, SNUPN, CCL4L2, DRC7, PDCD7, ADRA1A, PYGL, CHI3L2, MPO, GCAT, COX6B1, DNAJC15, PILRA, IMPACT, SCRIB, TRAPPC4, THAP4, SLC35D2, PYGB, CERS5, ZC2HC1A, TFG, LGALS8, DEFB127, TRNT1, SETD3, DSE, ATP5MC1, ARMCX3, CD93, LGALS3BP, CACNG5, MARVELD2, PTPN7, SAFB, SLA2, RPL21, CHM, CTSH, MRFAP1L1, CMTM3, ATP1A3, XRN2, KRT72, EPS15L1, RXRG, CSNK1G3, MGLL, SPIB, NBN, PDE4B, PSG5, DGKA, ISM2, TXNDC5, CEACAM1, RTP2, NR2C2, LONRF1, WASHC3, MRPL43, MACROD2, OR13F1, ASIC3, IFNA21, TRAPPC12, WARS2, DUS2, ARL4A, PYGM, RPS6KB2, CHST7, ITGB1, PLA2G4A, LEMD3, SGTB, AGPAT1, BAZ1A, ACTN1, CRYZ, KTN1, XBP1, SCFD1, NT5C3B, RNASE6, BTN2A2, NUP58, CD22, MASTL, CXCL11, MS4A6A, LRRC25, CCDC77, LMX1A, MSC, CSN1S1, SIRPG, AFMID, CDC25A, SH2D1B, SIDT2, NUP43, PIGL, UNC45A, RPL36AL, DENND2D, CEP350, CDKL1, SULT1A4, ATP6V0A2, SLC39A4, CCL3L3, PF4V1, MED7, CLEC1B, SPI1, CANX, DCAF15, PAG1, MFN2, LRR1, EIF5A, PIGN, GRAMD1A, H2AC18, SCP2, BTN3A2, ASCC2, AFAP1, TIMM10, LCLAT1, KRTAP1-3, WAC, SCRN2, PCNA, FCRL3, TSC2, H4C5, NDUFA12, RMI1, GRINA, RAB3GAP1, CD6, MANBA, EEF1AKMT3, TACSTD2, CENPK, LRRC3B, PRPSAP2, IL18RAP, MGMT, EMC9, CKAP2, DKK2, NPTN, WTIP, RBBP9, AIF1L, PAQR8, DBNL, DNAJB6, TIGIT, RPL26, SIPA1, BAG6, NSUN4, DEFA1, CEACAM5, ORMDL3, GCOM1, ECHDC2, SPAG7, AKAP13, MRPL18, MYBPC3, HSD3B1, TNS3, PGM5, ITIH4, SAR1B, RFWD3, ART5, POU5F1B, CXCL8, CIRSR, TRAK1, IL20RB, ZC3H12B, OLFM1, EXTL3, BRI3BP, ASAH1, CLDN15, IQGAP2, FAM86B1, ZBTB20, MATK, VWCE, GATM, PPP1R42, TSPAN13, MANSC1, TBC1D3C, SUSD3, KRT1, FMO1, SMPDL3A, ADCY9, FBXO21, SELENOV, TSGA10, SULF2, CDH2, GRK6, PRMT1, STAU1, POLR3F, ATP6V1E2, FXR1, POSTN, AKR1C3, GGCT, ACTA2, CISD1, WLS, NCR1, HLA-DQB1, FEZ2, BAGE4, NOP58, ALG11, OSBPL10, PCSK2, RAB11FIP2, DNAJC27, FYCO1, CCDC13, DDX55, MEGF9, MAP3K8, NCOA1, NPL, PCBD1, PIK3IP1, MTMR3, ANAPC13, ABCB1, BCAP29, CLDN23, HLCS, NFXL1, SCAND1, PRDM2, CLEC3A, ACAT2, ERMAP, CYB561, COL2A1, COG5, NMRK2, PPP4R1, ARHGAP6, ORM1, KRTAP10-4, PSMB7, DHRS12, TRIM69, PPCS, HNRNPAB, SGF29, TFAP2A, MPZL2, PCK2, DEFB107A, GIMAP7, ZBTB26, PXYLP1, PLEKHF1, VPS41, METTL15, DDX24, EPHB1, KIF5B, TSPAN3, SLC25A28, GNG8, MAN2C1, GGCX, NTRK1, DBNDD1, PRKD2, SND1, HUS1, CCT8, DUSP14, HPN, BCR, NDUFAF2, TCEA2, DDOST, HAGH, IL1A, RAPGEF1, PRAMEF1, CREB1, KIAA1191, IFNAR2, RPH3A, ARHGEF9, TPD52L2, GRIN1, USP36, CRYGN, MOB3B, ELAPOR1, DSG2, GPR180, RNF123, RPS7, SLC27A6, GAPDH, GATAD2A, ABRAXAS2, OR2T6, NLRP1, ADCK2, NANOS3, KDM4C, NEIL2, FZD9, CATSPER2, POLR1E, APOC2, RASGRP2, ADGRF1, HHIP, KIR3DL3, KCTD5, MTHFS, TNS1, DPPA4, S100A10, NUDCD1, DOCK8, MYH7B, CDK5RAP2, RPS23, KLRC3, LRRC20, OR4A47, SH3KBP1, NFKBIZ, AKTIP, CNN2, RAB37, SLC4A7, KIF13B, ARFIP1, ORM2, TPST1, NAALADL2, POGK, AP3B1, SKAP2, SFXN1, GCSH, NUDCD2, CD47, PEF1, N4BP2, SVBP, CENPO, OR5AP2, ALDH6A1, ACTL6B, ST6GALNAC2, KCNJ15, CPNE7, PSMB10, RALGPS2, ANXA11, MEF2D, PCDHGC3, AMD1, KATNA1, CD247, HMGN4, CARD8, ARHGEF12, H2BC12, DIAPH1, GM2A, KIR2DL4, KCNMB1, P2RY12, PELI2, AKAP7, RCE1, NTSR1, SLC43A2, F2RL1, CHP2, HEATR5B, POLR2L, CTNNA1, OPRD1, FAM13A, PIP4K2A, SCRG1, POFUT2, SPIC, DMAC2L, FBXL5, MOXD1, STT3A, DNASE1L3, KIAA0586, SEL1L3, PHF6, CCNI, GRHL3, ABHD12, RPL14, MAP1LC3A, GSPT1, MDM2, CLEC4A, KLRB1, GRAP, RERG, GPX1, PGM1, ERAP1, LRRC8C, OR6C76, SRPK1, DHX40, HECTD2, RTKN, MCM6, PAM, ALS2, CDY2B, GSDMB, KIF9, OLR1, CNIH1, ETS2, HVCN1, MKNK2, DGKD, CRNKL1, NFATC1, GIMAP5, IGFBP3, GAS2L2, LY86, EID3, PTS, USP16, KCNV1, AGMAT, CBX3, CDK5R1, IRF5, PTGDS, LTN1, SERPINB10, CTBS, CEACAM8, EEF1G, DDX59, OR7D4, HBG1, DCTPP1, TOPBP1, KLHDC2, UGDH, CRAMP1, TAF1C, HSCB, MGST3, ST13, CELA1, HCLS1, HSP90B1, H2BC5, PCCB, SPNS1, NBPF20, PPM1A, SNX27, GDI2, HSD17B12, TRAF1, NPDC1, IRX3, ACOT4, KGD4, DCTN5, CNTN1, CRAT, TSPAN31, DSC2, PCM1, NME1, DGCR8, KIFBP, BLMH, MAP7, FCGBP, KLRF1, CHCHD2, PRICKLE1, EDF1, POLA1, ATP5ME, HNMT, RAMAC, ZDHHC7, DRC3, CLIP3, CSTA, PNMA1, USP17L2, RENBP, COMMD4, TMPRSS4, ITGA6, SNRPD2, SMAP2, HMBOX1, PI16, KDM8, IFRD2, HLA-C, ATP6V1E1, CHPT1, HFE, CST9, KLF14, MRPL39, H2AC11, GABRA1, PCDH19, ATMIN, SNX29, TRIM13, ERVW-1, NT5C3A, LONRF2, CFAP92, RPL17, CCDC18, TCEA3, BAG5, DNAAF5, PEX6, AREL1, SREBF1, CALM2, MTSS1, CDS2, ENTPD4, GOLGB1, IGBP1, CYFIP1, TMEM168, ITGAX, MSH3, SLC11A1, TCTN1, CD99, SKOR1, RBPMS2, ANKRD11, CAMTA2, HMGN1, CTF1, CIBAR2, P3H4, TNFRSF13B, PPT1, NHLRC2, DBN1, CACNG7, ZNF266, LYL1, ANKRD29, EVI2A, SYNE2, SLC25A37, CD52, AQP10, CD79B, NR1H3, FAM78B, NEK10, HLA-G, MYL4, TCL1B, C2CD5, AMFR, ADGRE3, FBN2, AZIN1, MAT2B, SEL1L, H3C10, FUT1, CLEC2D, HPS1, BAG1, PDHB, SCAMP5, COMMD2, SMG7, PEX5L, METTL9, ANKH, MRPL53, SMARCE1, CERK, CEP192, AHDC1, CLIP2, HLA-DRB5, IFT38, ID3, ANKRD55, TGM3, ERICH1, CLMP, CES3, NDUFS4, SGSH, RAD51C, PAX3, IL1R2, HSPD1, EXOSC8, MRPL52, ERP27, DSTYK, CDK5RAP1, GMCL1, PRSS27, PMS1, BID, IP6K2, APLP2, CELSR3, GPD2, PTER, FUBP3, CYP11B1, CALML4, ARL6, CHI3L1, NUP210, LRP8, VHL, PAFAH1B1, ERCC8, CUL5, MED16, PHKB, LAIR1, LINGO2, GYPE, PNPLA5, LEF1, ALG8, FANCD2, NISCH, AK2, CENPI, MMGT1, CHURC1, ARL6IP4, DMP1, RCN1, BICD2, MTARC1, NDUFAF3, DVL1, LRWD1, FBXO28, CCNL1, DDX42, CECR2, BANF1, ITGBL1, THAP9, OR14C36, HS3ST4, CD36, HTR1A, TDRD9, POMZP3, BZW2, MGST1, HSPG2, ATF6, SHMT1, CLEC12A, PTGS1, MMP23B, ACAT1, PRKAR1A, APOL1, CD300A, TOM1, MANF, PGLYRP1, MRPS12, CD48, B3GNT8, LIPT1, SIRAL2, TXNRD1, ADD2, GDF3, HEXA, IGSF1, MBTD1, MUTYH, CHRDL2, CYP2C19, GHRL, LRRC14B, RBP1, EYA2, RPS26, AP2A1, OSGIN1, RPA3, BBS2, EIF2B2, GPR141, ERAP2, RPS3A, ITSN1, CTSC, TESPA1, FANCG, EIF4E3, NOX1, LPCAT2, NEK7, LAMP2, PABPC5, MAP1LC3B, PELI1, UBXN11, PFDN4, IMMP2L, FBXL6, SLC24A2, OSBPL9, SLC71A2, CHN1, ENPP4, TMEM86B, MVP, PNKD, FOXL1, RABEP1, LRIT1, PCDHB16, BCDIN3D, LIMA1, NBPF10, FLNB, PTPN4, JADE1, CIP2A, IL36R, MKNK1, LMBR1, BIVM, LAIR2, MDH2, PHOX2B, FAT4, MS4A3, PIGP, CRIP1, SLPI
